Gene lists read by software from the paper's tables and supplementary files (Rummagene). Names were converted to human gene symbols, whatever the organism studied; row order is not kept.

Genes (256): LRTM1, SFRP5, ZNF441, GRM5, DMD, UNC93B1, WDR55, AJAP1, USH2A, TMEM53, CILP, MED14, AVPR2, SNAP91, CPPED1, GABRB2, SCN10A, CYLC2, NOTCH3, VWA5B1, FGA, H3-3A, BMP5, TRAPPC8, PRSS3, BFSP1, PADI1, IFT140, GPR179, LCT, ANKS3, PYGB, PSME4, AP1B1, RYR2, PCDH18, TEX13A, FOXI2, VPS39, ETV7, SLC2A7, C10orf90, CYP27C1, PPA2, RAG1, STAT5B, HMCN1, AKAP9, PCDHA3, HCFC1, DNAH9, ZIC4, B3GALT6, METTL13, CABLES1, CNNM4, ASB7, ATP13A5, GNAI2, DENND5B, EPHA2, LIAS, MYO18B, ATOH1, NTN3, PAPPA, GBF1, TMX3, HTRA3, POLR2E, IDH1, NUP210, SLC17A9, PCDHB3, OR5L1, TP53, EZH2, PDE6C, LRRC43, CDS2, SLC7A1, TLR4, SEMA3A, ZNF512B, ROBO2, OR5M10, SBSPON, FOXO4, ZNF462, COL1A2, PCDHGA7, CFAP74, NUDCD1, RUSC2, HIPK2, APP, JPH1, ATRNL1, THRAP3, EMX2, ROBO1, NEU3, KRAS, BACE2, NRXN3, CFAP46, CREBBP, PLXNB2, SPMIP6, GRM7, SALL1, KCNA4, CCDC50, TPRG1, DCC, CIITA, ADH1B, KCNB1, FREM1, ADGRL3, ABCD3, OSBP, PCDH10, CST11, CNTN3, ZNF875, STARD8, RELB, BCL6B, POU4F1, ATP8B3, HTR1F, SETD2, PRR16, ZNF536, L3MBTL4, RASA3, GALNT18, CA14, NCKAP5, FBXW10B, PLEKHG7, BEND2, DENND2A, KIF26A, ITGAE, COL6A2, IL7R, PLAU, NLRP11, RNF34, PIEZO2, HLA-DMB, CYP4A11, MIA3, OR5F1, PIKFYVE, ZNF560, SLC5A11, GFPT1, OVGP1, EMSY, RELN, SSBP1, TENM3, INSR, ETV3, CAMSAP3, LMOD2, CTLA4, SEMA3C, KRT6C, HMGCS2, CSMD3, NELL2, LRBA, CASP8AP2, ITPKB, LHCGR, GDF7, PID1, SVIL, SORCS1, MAGI3, VGLL3, MYOT, CDC7, MEGF6, SLC18A1, ITIH3, CCDC180, TKFC, ANKRD50, COL8A2, APC2, TNFRSF21, MYH1, AMOT, MAB21L4, CFAP47, GNPTAB, GRM1, ADGRV1, JAK3, ATP11C, CACNA1B, RGS3, CYTH1, GABRA2, TFDP1, ZNHIT6, FAM151B, KCND2, ADH6, NDUFAF5, DEPP1, KRT35, IGSF21, MRGPRX3, CLSTN3, IL1RN, ASXL3, PTPRN2, OR5AR1, RPRD2, FABP2, DLGAP2, SDK1, FHOD3, COBL, KIAA1217, MALRD1, MIB1, RASGRP1, ZNRF4, DNAH5, TOX2, ADAMTS20, BNC2, ZMYND8, ARMCX5, SMCHD1, HDAC1, GRIN3A, DUSP4, PPP1R13B, HNRNPLL, ALPK2, GABRA4, ATP2C1, BCOR, SOX11, BKGD, CSMD1, TOP2B, TTN
Column: leu201613x3.xls-ST2-Unnamed_1
Caption: Click here for additional data file

Genes (313): ALPK2, TENM3, VPS39, NELL2, NCKAP5, SLC2A7, ATP11C, GALNT18, ABCC11, PLEKHG7, ADAMTS20, BCOR, PCDHA3, BEND2, RELB, PRR16, CILP, ZBTB22, TNIP3, UBE3A, AMOT, TTN, PLXNA1, OR5M10, PRKDC, ZNF536, TPRG1, SMCHD1, ADGRL3, GTF3C1, LMOD2, CFAP46, ANKRD28, ZFYVE26, ATP8B3, MYOT, PHIP, CCDC50, ZNF875, KIF26A, FEM1B, CYP4A11, FGA, ATRNL1, ARMCX5, MEGF6, TMEM215, CNNM4, ZMYND8, OVGP1, FREM1, PCDH18, DNAH5, CABLES1, GABRA4, HCFC1, CASP8AP2, ZNRF4, ADH1B, MARCHF7, MIA3, NRXN3, ETV3, KRT35, ZBTB21, SVIL, OSBP, RPL22L1, RELN, DNAH9, HLA-DMB, METTL13, CFAP74, MXI1, SEC61A2, GRM1, GPR179, ITGAE, RGS3, PRMT2IP, DOP1A, CYTH1, ADAMTS17, DYNC1H1, SYNRG, NUP210, DMD, PPP1R13B, PRSS3, LRBA, ADAM19, NLRP11, PYGB, SDK1, MRPS31, ZNF462, ADCK2, TTK, PSME4, RYR2, RNF34, FOXI2, BFSP1, CSMD3, ATOH1, DUSP4, IL1RN, PAPPA, SORCS1, THOC2, B3GALT6, KCNA4, CISH, GRM7, COL6A2, PCDHGA7, JPH1, OR5AR1, SEMA3C, SLC7A1, NTN3, SLC5A11, RASA3, MALRD1, LRTM1, SBSPON, INSR, ADH6, TMEM53, SFRP5, DCC, NEU3, COL8A2, SCN10A, APC2, ITIH3, CNTN3, ZIC4, GABRB2, FHOD3, PDE6C, RUSC2, GRM5, HMGCS2, ROBO1, TOX2, PCDHB3, TNFRSF21, SMURF1, NDUFAF5, IGF2BP1, EMSY, CCDC180, CAMSAP3, C3, PLXNB2, COL1A2, ASXL3, H3-3A, DEPP1, HMOX2, THRAP3, GABRA2, SLC17A9, KIAA1217, MYO18B, NXNL1, AJAP1, APP, BACE2, WDR55, SEMA3A, ANKS3, FZD3, TP53, GNPTAB, TXNRD3, SETD2, ASB7, FABP2, TFDP1, PLAU, ATP2C1, FBXW10B, MIB1, ABCD3, EZH2, MED14, NUDCD1, VWA5B1, ITPRID2, TBX2, SDF2, SOX11, E2F2, HMCN1, ITPKB, GDF7, LCT, PADI1, LIAS, HTR1F, CTLA4, OR5L1, SPMIP6, POU4F1, ROBO2, RAG1, RPRD2, SSBP1, RC3H1, CPPED1, DLGAP2, MRGPRX3, CFAP47, IFT140, DENND5B, ABCC9, HIPK2, TMX3, ZNF280C, CA14, CST11, APOL6, L3MBTL4, MAP2K3, PIKFYVE, VGLL3, CSMD1, HTRA3, UNC13C, SNAP91, NPR3, CLSTN3, CYLC2, TRAPPC8, ITCH, ID2, ATP13A5, SALL1, STARD8, MYH1, FAM151B, CREBBP, PTPRN2, GRIN3A, ZNHIT6, MTMR1, CDS2, CDC7, FOXO4, CYP27C1, ADGRV1, SLC18A1, KRAS, JAK3, UNC93B1, LHCGR, FIZ1, IGSF21, AQP12A, AP1B1, RASGRP1, MAB21L4, AKAP9, IDH1, ZNF512B, UMODL1, HNRNPLL, MCCC1, GNAI2, BMP5, LRRC43, PPA2, ANKRD50, TEX13A, BNC2, ETV7, IL7R, KCND2, EMX2, BCL6B, GBF1, POLR2E, ZNF441, TLR4, EPHA2, GFPT1, HLA-DRB1, TOP2B, CACNA1B, KCNB1, NOTCH3, TKFC, ZNF560, PIEZO2, PCDH10, SHF, KRT6C, BKGD, HDAC1, USH2A, OR2AE1, C10orf90, MAP3K4, COBL, CIITA, PID1, DENND2A, AVPR2, OR5F1, STAT5B, MAGI3
Column: leu201613x3.xls-ST5-Unnamed_1
Caption: Click here for additional data file

Genes (573): LRFN5, STARD7, C10orf90, GPR171, ADGRV1, ANKRD28, GARRE1, TIMP3, METTL13, MIB1, DMP1, SHF, SHPRH, MEGF11, CABLES1, OCA2, PALLD, PGR, C1QTNF12, MAGI3, TMEM53, UMODL1, POGLUT1, HELQ, OR10A5, ZNF536, ASB5, POLG, ITCH, KLHDC7A, FAM151B, RAP2B, WARS2, NPR3, PAK2, ABCC9, BEND2, PCDH7, EGFL6, PPP1R36, VWDE, ANGPT4, FRMD4B, UFSP2, ARID4B, F9, TRAPPC8, CDKN1C, SPCS3, CLASP1, RNF34, UTS2B, RIF1, CFAP46, MDGA2, NUP210, ACTL7B, ACSBG1, DESI2, MXI1, S1PR1, ZFP57, CYP4A11, TFDP1, ATP13A2, ARHGAP12, CEACAM18, DNAH12, MCCC1, CILP, TOP2B, KIF18A, PCDHB3, RPRD2, CIITA, SSBP2, PRDM16, RAB30, SEMA3C, KCNA4, ANKS3, ITIH5, TMTC2, PID1, OR10A4, MARCHF7, IL1RN, ATP6V1H, USH2A, MAP3K4, JAK3, APOBEC3D, C1orf50, PRR16, MYO7B, OR2AE1, ID2, DNAH1, CTSF, RUSC2, FFAR3, CAMK2D, SYNRG, SDC1, RELN, COG5, CISH, IL31, OR2L13, SEC61A2, LRTM1, STC2, ATOH1, GOLGA6L2, SEMA3A, PLXNB2, NRP2, MAFB, PRSS8, MYO18B, KIAA1217, MRPL57, SNAPC3, APOL6, ABL1, TP53, RGS3, FBXW10B, MED12L, CCDC157, PRSS1, COL1A2, KMT2E, CTLA4, CHORDC1, WDR55, GRM7, INSR, ANKRD50, KRTAP3-1, ADGRB1, ZP4, ARMCX5, AHI1, ZHX1, ZNRF4, ALMS1, ADAM18, ZBTB22, HOXD9, TPRG1, SKA3, ROBO1, BCL6B, RASA3, ATP2C1, POFUT1, MYO16, ATXN7L1, ASB7, CXCL8, OIP5, ADH1B, SESN2, INTS5, E4F1, ZNF608, IRS2, PHOX2B, STXBP1, PSMG4, AMOT, MED14, USP7, UCK1, SLC60A2, DCC, DNAH9, LHCGR, SLC25A48, GBF1, LRCH1, C3, BUD13, BTBD3, ADAMTS6, NMNAT3, CYP27C1, ETV7, CIBAR1, ESRRG, TRAPPC6B, HSPA13, PPP3R2, PRUNE2, TTC19, MUC16, KMT5B, DOCK4, CNOT6L, CSTF2T, PTPN1, ANKHD1-EIF4EBP3, GYS2, MICAL2, SNTG1, SORCS1, PAN2, SLC7A1, LIAS, ZNF560, PADI1, GALNT18, NXT2, FAM186A, HNRNPLL, SNAP91, VARS1, ACAP2, KATNAL2, MAP2K3, RC3H1, PIEZO2, SOX11, SAMD11, ADAMTS17, PRMT3, GTPBP1, PTPN6, ST6GALNAC5, ERICH1, COL6A3, SMAP1, GUCA1A, MUC6, EHD1, SPMIP6, ADAM19, SSBP1, UPF2, MUC2, E2F2, PLAU, CCDC180, CCDC93, PMEPA1, CST11, SEMA6C, LAMP5, GRID2, MAT1A, GID4, HMGCLL1, CAMSAP3, CACNB2, UBE3B, ADAMTS20, LRRC43, TMEM68, FEM1B, VEGFA, TENM3, CEP15, EIF1AX, SERPINA11, CPPED1, CCDC141, SLITRK2, COL6A2, EMX2, OGDHL, ZNF717, CSNK2A2, H6PD, OR5F1, NCKAP5, SUN1, ETNPPL, GPRASP3, C5orf63, IWS1, POU4F1, CSF1, ZNF141, TMC2, PTGER3, CPLX2, FOXK1, PTPRN2, FGA, RTN3, RELB, DOP1A, NRDC, DENND5B, PRKDC, ATP13A5, MIA3, ASXL3, SRF, IFT140, NCAM2, HTRA3, MSL3, HLA-DMB, NDUFAF5, DHX57, TRPV5, GALNT13, TAF1B, DNAH5, CNNM4, FOXI2, NIPSNAP1, ASTN2, ZNF462, G2E3, NOP56, CCDC50, FOXO4, PLEKHG7, CYP8B1, GRM1, PIKFYVE, CD82, PRICKLE2, CACNA1A, CTNNA2, MATN4, GJB4, SCN10A, IGFBP5, LYZL2, MAST1, RYR2, GPR34, RSPO4, KDM4C, SLC2A7, ZNF280C, NAA50, NUDCD1, CA14, GRHPR, HDAC1, ATP10B, PCMTD1, DSCAM, ABCB6, TMEM120A, ODC1, OR5M10, NFAM1, ASL, OXSR1, NFATC2, KAT6B, GDF7, BMP5, CBL, SAMD3, ANKK1, OR2T4, ITGAE, TNIP3, IARS2, ALOX5, PPP1R26, LCT, PLXNA1, ADCK2, GNB3, CYLC2, G0S2, MVB12A, SNIP1, HDAC3, NOTCH2, PCDH10, AKAP9, NELL2, ZMYND8, UBE2I, GNPTAB, VWA5B1, NUAK1, GPR137C, WDR59, AQP12A, TOP2A, DEPP1, CUX2, SLC17A9, MEGF6, PADI3, GABRA4, SLC13A2, EFCAB7, DCX, HMCN1, HMGCS2, PCDH18, TNIP1, SAR1A, PSMD13, PCDHGA7, DST, CPD, CHL1, DOP1B, CREBBP, OR5AR1, ACSS1, CDH19, TRAT1, PCDHA3, NUP37, EDIL3, PKHD1L1, TFAP2A, MTMR1, PSME4, AP1B1, FER1L6, EPHA10, NEU3, RTN4RL1, GLB1L3, LRBA, TNN, MAP4K5, SLC9A1, MRPS31, SCMH1, GABRB2, DCLRE1A, TAS2R30, HSD11B1, MYADM, RBM18, ZNF469, TMEM26, SFRP5, PAPPA, ACAP3, HRC, AKAP13, ETV3, DENND2A, PKD2, ZNF441, RTP1, UNC13C, PYGB, ITIH3, ATP8B3, ITPRID2, TNNI3K, CDC7, NLRP11, PRMT2IP, FNDC11, TXNRD3, HTR7, GRIN2A, APP, RPL22L1, CASP8AP2, IFNGR2, PIWIL1, WDR64, GCSAM, APOL1, RPS6, GET4, ZNF576, HLA-DRB1, CNTN3, MED25, FXYD6, ALPK2, L3MBTL4, ELOA2, MALRD1, GPER1, PDGFA, STARD8, LRAT, OR51D1, METRN, PCBP4, ZNF768, MICAL3, GFPT1, CLASRP, HLA-DRB5, THOC2, ATXN1, ZNF512B, SMURF1, SH3PXD2B, ZNF568, OR12D2, RAG1, IL6ST, IL7R, VGLL3, KIF26A, TNRC6B, SDK1, MRGPRX3, TOX2, ITGA9, DSTN, SBSPON, CALN1, CRIP2, MITF, PPM1B, ARHGEF18, SLC22A13, KRT6C, BKGD, RAD18, UBE3A, GNAI2, SNX29, ITPKB, KLHL20, ROBO2, BPIFA1, PPP1R3D, PPA2, PDE1C, CTTN, B3GALT6, GNB4, TUBA3D, PTCHD1, LGR4, USP6, SMC5, MTCL2, CACNA1B, IRAK2, ACCSL, ADGRL3, PTPRF, TEX13A, FABP2, OR5L1, DUSP4, AGPAT4, VPS39, PTPRT, MORF4L2, ATRNL1, BACE2, MAB21L2, FIZ1, CLU, ZNF875, IRX4, NXNL1, NOTCH3, USP9X, EPHA2, BFSP1, FAM131B, APC2, TTN, LRRC20, SAMD4A
Column: leu201613x3.xls-ST7-Unnamed_2
Caption: Click here for additional data file

Genes (1720): IL1R2, YDJC, TLNRD1, AKR7A2, SMC2, CPE, ZNF512B, FES, TYMS, CLIC2, NCEH1, RHBDD2, IRAG1, SLC25A40, PAMR1, FNDC3B, YIF1A, C1orf115, OSTM1, LCORL, PARVA, CXCL12, ZSWIM1, E2F7, SPON2, ABHD17C, MYO1C, BBS10, PSMG2, LAMA5, C5, GBP1, WASF1, SLC2A10, ME3, GRAMD1C, JCAD, GATM, WHR1, CRIP1, BOK, RTL8A, UBTD2, LY86, FXYD6, TCEAL9, AQP1, ATP5MF, FAM114A1, CXCL9, HMMR, KIF3C, VIM, EMP2, AKR7A3, UBE2C, EPDR1, BID, FAT1, KLHL2, NSF, MLF1, SIGLEC5, AGPAT1, PLBD1, TMEM135, JAM2, TALDO1, PRRX1, THY1, PTPRB, ABCA1, SEC61B, RACGAP1, CD93, ACTA2, KRT86, DSTN, TMEM231, LAMTOR2, MED18, SKA1, VPS28, KNSTRN, TNFAIP6, SLC71A1, SLC2A5, PTPRG, PDLIM1, KIF11, RFK, IMPDH1, RP2, NEU1, PALB2, CYSTM1, EEIG2, RAB32, FNIP2, MEOX2, MBD3, TMEM94, FAM20C, SLC7A7, SUB1, CXCL2, CKAP2L, PDPN, GIMAP6, SPATS2, OAF, MRPS35, HPRT1, TMEM200A, ARHGAP18, SLC9A1, SH2B2, ASAP2, ANTXR1, TMEM176A, CCDC80, C12orf75, FBXO46, BAP1, PLIN3, HSD17B10, RAPGEF5, GJA4, MOB3B, CPT2, DCN, AP3D1, DNAAF9, VPS26A, AUH, NRROS, PTGS2, SPAG5, RCAN2, MMP2, LRIF1, CD82, PPIP5K2, GLT8D2, UQCRC1, SCG5, TEAD1, MLH1, MIEN1, SOWAHC, FAH, CHST15, LYVE1, OAZ1, EPAS1, HMOX1, CASP8AP2, KANK2, GMNN, CTSL, CRIM1, NAA38, CCDC50, CLEC3B, SELP, BASP1, OSTC, HIVEP1, PLTP, ELMOD2, SLCO2A1, SERPING1, LDB2, VCAM1, AP2A2, CD276, QTRT1, FASTKD1, PFKM, UCHL1, CYB5R1, FAP, DCTPP1, UTP14C, CNTNAP1, GNG11, TIMP2, EXOSC5, SLC31A2, NET1, CORO1C, PHF5A, FRMD4B, GSTA4, BMP2, MEF2C, IRF8, RGS17, MS4A4A, MS4A6A, LAMC1, INPP5K, PRICKLE2, SPARCL1, SNX16, KLHL8, KIF1B, UGP2, MYO1G, FOXF1, SDCBP, MAP3K20, IGFBP2, PPP1R18, PTER, ITGAV, PRSS23, CLASP1, WASF3, ALDH1A3, PLOD2, KIF4A, KIFAP3, GCA, LEPR, HEPH, DYNLT1, C17orf58, TESC, MCC, CINP, PSMA4, FBH1, OIP5, TCN2, CMTM6, CD163, MGST1, TBC1D9, SOX4, LXN, NINL, MICALL2, DAB2, SLBP, ABL1, CNRIP1, PGLS, ZDHHC13, SLN, DCBLD1, TIMM29, RPP40, GANAB, ORC6, ALG14, BAZ2B, C15orf40, SERPINH1, ACTL6A, PTPN1, MAML1, CPA3, KCTD12, GBGT1, SH2D3C, TBC1D8, SLC25A32, ZNF608, KLHL29, NICOL1, TJP2, OLFML3, PPP3CA, TRIM13, TK1, CABLES1, MRPL53, ITM2A, CLN3, WNT5A, SLC35F5, KLHL5, FZD6, RNASE4, SNX10, RASGRP3, ZW10, KCNJ2, TMEM208, ABLIM3, CCT4, CD9, ITGA7, TUBB6, AVPR1B, POLQ, DDX3Y, GNG12, RAB38, LTBR, GLIS3, DEPDC1, CCND1, ZNF282, PIGK, HSPB8, ETS2, LRRC8A, IL10RB, RASL12, BACE2, ZC3H12C, SIMC1, FAM228B, SHE, AKR1C1, MCM5, ZNF521, KNTC1, ARHGEF17, IL18, PTX3, GSDMD, PDGFD, COX7A1, PRR16, CFB, GZMB, HOXB7, TSPAN5, MAD2L1, HPSE, TMEM230, DTL, MMP3, SHTN1, MYO1B, FN1, COL4A2, CDCA3, ECI2, ARF5, BKGD, GINS1, F2R, CXCL6, MPDU1, CFI, PTGR1, EGR3, RAMP3, MMP25, ARPC1B, KLHL13, HOXB4, SRGAP2, TSPAN4, POR, ADGRA2, LILRA5, MARCKSL1, ASAH1, SLC43A1, ALYREF, TNFRSF12A, THOP1, TIMP1, CAP1, DAPK1, PLEKHM2, TMEM98, PLA2G4A, BEX3, CYRIA, NCKAP1, CD81, TMEM44, GTSF1, CREG1, STK32B, SERPINE2, SMC4, COQ5, AHCYL1, PSMB10, MRGPRF, NRM, C1orf122, RUSC2, FHDC1, PTAFR, PRXL2A, COPS4, CSF3R, BCL2A1, CYP2J2, WDR47, CEP55, CD34, ZNF462, MICOS13, EMC2, POLE2, DERL3, DSN1, ABI3BP, HIF1A, SULF2, KBTBD6, NEIL3, LHFPL2, ADAMTS1, LAMP3, CAPNS1, REV3L, PRC1, ANOS1, PDGFRA, TDO2, GET1, CDCA2, TMEM181, ENPEP, P3H1, DDIAS, BMAL2, SIX1, NDUFB3, CCL19, NES, S100A9, PRDX3, ZNF765, MMRN1, GREM1, SSR4, SLC35A5, IFT81, TRIM44, PPA1, TCTN3, DIPK1A, MAN2A1, FANCL, PNKD, TUBA1C, OLFML1, DCAF13, RHOC, PINLYP, ABHD4, HS2ST1, BCAT1, SATB2, CTSZ, CDCA8, CEP76, FAM174A, KIR2DL4, ZNF706, CCNE1, PRPF8, NDUFA8, MYZAP, SLC44A1, LTBP1, SDF4, IKBIP, FNDC4, PTPRN2, SRPX, TIGAR, DNA2, YTHDF2, DNAJC7, GSKIP, CTPS1, TMEM176B, OSBPL8, FMOD, PLPBP, LAP3, EFHD1, TOGARAM1, CCL4, SULF1, PNO1, COXFA4, SPTSSA, RBMXL1, ZNHIT1, TMTC1, BATF3, CENPF, MXRA5, PLAU, NDUFS1, KIR2DL3, TST, SLC67A1, CYP1B1, PPIC, GAS6, LYPLA1, KCTD3, MGST2, PTTG1IP, PSENEN, ELOVL7, SYK, ZNF268, DTWD1, GPR160, CST3, ZC3HC1, BIN3, COL6A3, TUBB4B, CAV1, CHRDL2, NDUFA11, CEMIP, PRUNE2, NAMPT, ZMAT5, GXYLT2, APOC1, NDN, PALLD, JAG2, OSR2, RAPH1, CPVL, COX10, WDR12, PMP22, IMPA2, ADAMDEC1, LIPG, ITPRIPL2, PCDH18, SYNPO2, ZBTB8A, NXN, ARPC1A, FCRLB, CLU, SMPDL3A, PCNA, AMOTL2, GTSE1, FOLR2, NOSTRIN, TTLL12, CALHM2, VEGFC, FGR, CCP110, ALG3, SLC38A6, SUCLA2, SHCBP1, FRMD6, CHN1, FBLIM1, MRPL37, CTHRC1, COL3A1, DEPTOR, ZHX1, TAGLN, MBOAT2, IGFBP3, TUBG1, HSD11B1, SLC25A13, ALAS1, TYW1, TRAPPC5, OLFML2A, IFRD2, SDC4, ARL13B, TRNP1, SGO2, LRR1, KCTD18, TJP1, NTAQ1, PIGG, CDC7, GPR34, DLL4, CEBPB, PON2, SH2B3, PSAT1, CRYAB, CCN2, DNASE2, SKA2, NT5C3B, UBAP2, GJA1, AOX1, MARCKS, MFAP1, NCOA7, NPTN, UBLCP1, DEPP1, NFIL3, DDX21, HECW2, PDXDC1, MGAT4B, ANXA4, MSRB1, RELL1, HBB, CBX4, FGF13, COL4A1, MVP, PAPSS2, PDGFRB, TTC8, ACVR1, ATG4C, THSD7A, IRAK3, COL1A2, TRIO, PLAUR, CD59, HMG20B, PCOLCE, DAAM2, RRM2, PDK4, ID4, FAM220A, EDN1, MZB1, TMEM45A, STK39, FAM89B, ITPA, RTEL1, TXNDC9, ECH1, DRAM1, KPNA2, MELK, RUNDC3B, MAD2L1BP, GUCY1B1, LAMB1, CHAC2, CRNKL1, ADCY3, ADGRE2, SUMO4, DPYSL2, ANKIB1, PLIN2, CLIC4, CAVIN1, LYRM1, PCTP, GPR84, ADGRL2, EIF3I, CDH13, ZFPM2, TMT1B, NUP37, CPOX, FBLN1, GINS2, TGFB1I1, EMC6, HLA-DPA1, GON7, TM6SF1, EPS8, SMAD1, ACOT8, CAPZA2, CENPK, CKAP2, SLCO4A1, CENPH, GNAI1, MFSD1, GNB2, ATP6V1D, CDK2AP1, TCEAL7, MPP1, TMEM120A, LPL, EOGT, TBC1D10A, COX8A, DIP2C, TMEM158, NUDCD1, ACVRL1, GRN, STMN1, SNAI2, APOD, ZBED8, ADCY6, PLEKHG4, COTL1, CD86, VGLL3, CTTN, CCRL2, CXCL11, TMEM205, CDC42EP5, PPP1R16B, ATP13A1, ASRGL1, ISOC1, MAP1B, MMP1, C3, HLA-DMB, RPS4Y1, DUSP6, CYBA, SYNGR2, RECK, SACK1D, PSAP, AKAP11, TXN, ARRDC4, FIG4, CARD6, ACTG2, CPXM2, DPY19L2, EMP1, H2AZ1, PLAT, HOXD1, ARL5A, MECR, PTTG1, EFNA5, PTPRK, ALDOA, SERPINB2, ATP5MC2, PODXL, MCM7, SH3BGRL2, TBC1D8B, RERG, HMG20A, TGM2, ZNF594, TIPE1, C1D, AK3, CD14, FRZB, PIGV, C2, PHLDA2, NPLOC4, CLEC11A, MCAM, DTYMK, WEE1, ADAMTS5, CLTC, SAMSN1, TRPM2, INTS14, CSF2RB, AP4M1, NDUFA13, PYGB, C11orf96, MDH1, NR1H2, MBOAT7, TOR4A, SLC71A2, ESAM, SWAP70, DOLK, EI24, RARRES2, PCDHB10, SPR, TTC33, IDO1, AP5M1, SMCO4, SERPINA3, ZNF618, VKORC1, KDR, CPM, C1GALT1C1, AOC3, ECSCR, CIT, GSTP1, CORO1B, ASB2, DNMT3B, SECTM1, MEIG1, GALNT18, ECI1, EMCN, TLR1, TMEM60, IL33, FBXO30, KCNJ8, FUNDC1, MMP14, GNA11, PRPH, KANK1, PI15, SMIM20, RBBP8, TYROBP, HADH, SLC35B3, PIF1, ADGRG6, EIF2AK4, ADGRF5, FERMT2, CXCL1, PLSCR4, LGALS3, CDCA7L, LRIG3, STK25, MAOA, NNMT, TIE1, ACSL1, PRMT3, PRELID2, CENPA, RNF11, NEURL1B, ANXA2, SSBP4, FMNL2, MYO5C, RTN3, FCGR3B, TSPYL5, FOXF2, LAT2, SH3BP4, HBEGF, P4HA2, MINPP1, LGALS1, RHOBTB3, IGFBP7, LRRK2, NPL, CALCRL, COA3, SLC35G2, IFI30, DMKN, KIF20A, SFT2D1, TIMP3, MRPL15, CHCHD2, PHPT1, TNFRSF4, CLPTM1L, HELLS, RIDA, SH3RF3, DHRS7B, HELZ, DNAJC25, DDX23, PCLAF, TCIM, MRPL13, VARS2, MLPH, AK4, VIP, AURKB, DHCR24, SLC16A10, DNLZ, PDE2A, BTBD3, DTX4, CH25H, SPDL1, LSM7, TGDS, SLC12A7, TUSC1, TNFRSF21, CADPS2, VSIG4, KCNMB1, PKIG, MYLK, FLT1, ECM2, ITPRID2, TTF2, GARNL3, RPP25L, GPX8, EMILIN1, RAB23, DDR1, DYSF, SLC40A1, SGCE, MRC2, PYGL, PAPSS1, TRAF2, SERPINI1, IMPA1, PALMD, CNIH1, CACHD1, PHC2, KIF18B, FTL, RIN2, DNTTIP1, CTSB, NDUFS7, RND3, CTSA, CTTNBP2NL, UQCRQ, COMMD8, ARHGEF10, CHI3L1, HVCN1, SLC2A9, VANGL1, NEXN, SPHK1, USP31, NICN1, STEAP1, NCKAP1L, RARRES1, STRN3, HOXD8, ORAI1, TPST1, LAYN, LARP6, TPD52L1, PYCARD, CDKN3, SMARCA1, LAMTOR3, TM4SF18, APP, HACD3, FSTL1, IL1A, TPX2, HOXC6, RPL39L, OAT, TFEC, BOLA3, TIPE2, SCRIB, INHBB, FOXD1, RGL1, ARMCX2, MEIS2, POSTN, ANGPTL2, AHR, H4C3, CIAO2B, APOLD1, SLC22A15, LGALS3BP, THAP10, PDZRN3, TMEM47, SLC22A4, PLAGL1, PLOD3, TFPI2, CENPE, ARHGAP29, GOLPH3, HLA-DMA, CRYZ, CYBRD1, MCM2, COLEC12, SOX17, PRKAR2B, GPA33, TAC3, ENTPD1, CRISPLD2, RHOQ, FZD7, RAB15, CHUK, TP53I3, EFNB2, HLA-DRA, VASP, IDH1, SPARC, DUSP23, CPXM1, ATP10D, TMEM167A, MGP, RNF150, ACO2, CXCL13, PHGDH, RMI1, KYAT1, F13A1, EHD2, KLHDC8B, FNDC1, GAPDH, PLPP3, LRRC1, MRPL12, TACSTD2, CDC23, LMF2, GASK1B, CAVIN3, DLST, MT1X, CD200, STIL, CAV2, SLC25A33, CCM2L, ARAP1, RTL8C, MARCO, SLC24A3, NEDD4, MYCT1, FAM162B, UBE2E2, CDK5, LRRC32, CCL8, PRPS2, TPM1, CCDC102B, ARRDC1, DYNLL1, SLC15A3, ADGRL4, DYNC2I2, UBR7, MPG, GNA14, GSAP, PAM, ATP6V0B, GNG5, SETBP1, GATA6, SGMS1, SHANK3, UCK2, BBLN, COL6A2, EIF2AK3, SUCLG2, KRT81, ATP1B1, NIPSNAP3A, G6PC3, FAT4, SESTD1, EFEMP1, INPP5E, SPIN4, PLOD1, SEMA5B, DBF4, SNX6, TTK, YWHAG, BIRC5, EXT2, EDNRA, LMNB1, PBX3, GOLM2, COL15A1, APBA3, YBX3, TRAPPC8, MT2A, SELENOM, UBXN2A, PRTFDC1, NID1, ID3, NOP10, ANXA5, FCHO2, HIP1, WRAP73, ETAA1, SLAMF8, DGKZ, SETD7, MKI67, TOP2A, RNF130, TRMT61B, ACP2, IFIT3, RHOBTB1, DPYSL3, DNAJC8, ELL2, FGF7, JTB, TCF4, CHI3L2, IGFBP6, TMEM128, CD248, MT1M, BCKDK, MDH2, TEAD4, H2BC12, STX10, NHSL3, RSPO3, PNPLA8, ZNF200, LY96, RAB20, FN3KRP, SF3B4, R3HDM1, RTP4, BMP4, CMTM2, HCK, CDCA7, ASPM, CDH11, BCHE, MERTK, ACADM, AKR1B1, NFE2L2, NDUFA5, MEDAG, GALNT15, ATL1, OSMR, PSMG1, MCTP1, CENPW, CD38, RGS5, CLEC14A, GOLGA5, FBXO6, LOX, LIF, TEFM, FRMD4A, COL12A1, ANKRD50, RNPEP, CHSY3, CSRP2, RAD51AP1, CLEC1A, PPFIBP2, FBXL7, NME3, NUSAP1, GGH, ENPP2, GSDME, MRPL24, PSMB3, SH3PXD2B, ETF1, NCAPH, ELOVL1, BRI3, PKD2, LAGE3, TCTN1, QPCT, MEST, TRIP13, MTCL1, FPR1, IL15, HTRA1, SNX7, CNN3, PBX1, CERCAM, PSRC1, MYO1E, CD177, ITGB5, CAMSAP2, TMED3, FBXL3, QNG1, EDNRB, UBE2T, C7, STK38L, HCST, CTBS, CALD1, AAR2, ENC1, ZNF93, PSMB6, SELE, EGFLAM, PPIL1, PLSCR1, DONSON, TOX2, ZNF423, GALNT7, STEAP2, GBP3, LIN52, VMP1, AOPEP, KIF23, S100A6, MLLT11, INPPL1, PARP1, PRMT6, ARHGAP42, TSPAN7, MSX1, PPA2, CD5L, NRP1, MAFB, HGS, TNFSF10, S100A13, SERPINF1, CTNNAL1, STXBP1, DDAH1, PPT1, SCAND1, SLC25A43, BLVRB, LEMD2, TTC7B, ECM1, APOE, CDCA5, CTR9, TPD52L2, TARBP2, MOSPD2, CLDN12, C1QA, CYFIP1, AKAP12, HAS2, TMSB10, BICC1, C1orf198, ISG15, PARM1, LRRC42, MACROH2A1, PTK2, MT1G, ACO1, CYTL1, ACTN1, CNKSR3, CD1D, CCN1, WARS1, MFF, CA12, EXTL2, DLGAP5, PBK, TMA16, SERP2, OLFML2B, SEC31A, DCLRE1A, MGLL, CDH5, CMTM8, SEMA5A, MTPAP, VWF, LOXL1, KIF15, IGDCC4, SPRY2, AIRIM, GAS1, BAX, ZMPSTE24, GEM, ANKRD35, CYB561D2, RORB, RAB31, VPS37B, COPE, ATP6AP1, NR1H3, HEATR5A, HIGD1A, ZNF189, PDIA5, MED27, CMTM7, ACSL3, ASS1, DOCK4, SCPEP1, ADRB1, CORO1A, SMG8, WDR83OS, ESPL1, CD68, AQP9, CEACAM4, CCNB1, CCL23, WFDC1, MMP12, TGFBI, CXCL10, CXCL5, DHRS3, CHST14, RNF145, EPB41L3, SLC61A1, LDAF1, EIF1AY, DEPDC1B, IFNGR2, FAM13C, TAF6, RGS3, CCNB2, FBXW5, AURKA, XPC, C12orf57, IFT46, TMEM219, RRAS, OLFM1, LURAP1L, RABAC1, PLPP1, PTGFRN, EIF4EBP1, CCDC3, IFI27, COL5A2, THAP2, SNRPB, MT1F, NDUFB6, ARMCX1, FHL2, PIGU, ASPN, S100A8, RBPMS, MADCAM1, AAMP, APOBEC3B, ZBTB11, RNH1, COPRS, POLD1, HEBP1, GPN3, NAGA, ST6GALNAC3, TP53RK, RAI2, TSPAN13, DMXL2, AFG2B, TMEM14A, BUB1B, CSTF2T, PLEKHG1, MCUR1, CDK14, CLIC6, MMP9, ALDH2, A2M, TBC1D4, VPS25, MECOM, TBCC, BCL7C, HLA-DRB1, POLA1, KIF14, THBD, ZFP3, TAC1, NCAPG, MYH10, LHFPL6, SEMA3G, SPRY4, WWTR1, NQO1, MSRB2, RCCD1, ADM, HSD17B12, RSBN1, PSMC2, ACP5, ZNF785, TNC, HES1, MRPL34, METTL1, LAMP2, JCHAIN, CDC42BPA, FCER1G, TXNRD3, C1QB, FAR2, XCL1, USP9Y, C1S, GLIS2, APH1A, ALDH18A1, TMCC3, PLD3, NDUFS8, CLDN5, ACOXL, SMOC2, DENND2B, BCR, C1QC, MGST3, ADH5, RRM2B, ANKRD9, ZFYVE21, NUAK1, CCN4, AFAP1L1, RAI14, PEAR1, ID1, BAG3, WDFY3, LGMN, TMEM223, GUCY1A1, TSG101, CASP3, ECT2, TWIST1, MTHFD1, LAMB2, BGN, TFPI, FAM241A, FBN1, PEX12, H1-10, SRPX2, BCL10, PLA2G4C, GXYLT1, VASN, ZNF776, ACKR1, TIMP4, TBCK, RMI2, MYOF, RBFOX2, TANC1, SCO2, PCDH17, MYD88, UBFD1, IL6, COL1A1, THBS2, PRRG1, RPS19, TM4SF1, RPN2, ZSWIM3, HK3, CTDSPL, TMEM250, CX3CL1, DDX39A, OSBPL1A, HSPA2, HYAL2, SERPINE1, APLNR, CDC20, FAM177A1, PIP5K1B, TNS3, HIRA, MSANTD2, C1R, UBXN8, KIF2C, PLEKHG5, PGP, NR2F2, LIPA, NUP35, ZCCHC24, LRP11, HSD3B7, PIMREG, SNX3, MTHFD2, SELENOP, MS4A7, SLC25A39, WLS, PELI1, PXDN, EGFL6, ATF6, CDK1, ATP8B1, INAFM1, RPS21, ZMIZ1, ILF2, NUF2, HOXA5, TSPO, SRGN, LUM, SOCS5, TPBG, ITGA2, UGDH, STEAP4, TSTD2, RBMS3, E2F8, PMPCA, EHD3, MCM10, UQCR10, PRDX4, CACNA2D1, TYMP, UBD, AMOT, HJURP, TUBA1B, CCNYL1, MANSC1, FNBP1L, PLS3, NDUFAB1, MPDZ, ADH1B, RAB34, SASH1, CA1, NAT1, HDHD2, TUBB, IGF1, C1orf54, PSMB1, CXCR1, ZNF615, ROBO1, VPS72, ANKRD22, MTUS1, POMGNT2, LRRC70, EFNA1, PLEKHJ1, TSPAN2, KDM5D, RFC2, NAGK, CSGALNACT1, GRB10, SPC25, MZT2A, HHEX, ZNF281, RPUSD3, SSPN, TMEM69, TMEM39B, CCL18, BCAP31, KIF3B, LYN, RAC1, NEK4, ABHD3, ANLN, S100A16, CSRP1, F8, FUCA1, JADE3, SLC16A4, ZWINT, ANAPC13, EBF1, FAM171A1, TBC1D13, CILP, NFIB, SLC27A3, LGALSL, FEZ2, DEFB124, FANCC, SLC38A9, MIF, NID2, YAP1, CYYR1, PTGDS, IL13RA2, AHCY, XPOT, DSP, PPIB, UBE2M, TMT1A, IFITM1, JAG1, ERRFI1, PDGFA, CTSK, ASF1B, F3, PROS1, SFRP2, PLXNB2, COL18A1, PSMD3, CLIC1, SMIM15, SPOCK1, ATP10A, LDAH, PPP1CC
Column: leu201613x3.xls-ST16-Supplementary_Table_16_List_of_1760_significantly_upregulated_P_0_05_and_fold_change_1_5_genes_in_four_EITL_tumors_versus_eight_normal_controls
Caption: Click here for additional data file

Paper: PMC4895162
